Paper: PMC5538626
Source: Rummagene, which extracts columns of genes from supplementary tables. Genes are given as human symbols even where the study used another organism, and not in the table's order.

Column: EMBR-18-1382.nxml--Protein
Caption: towards that particular LC3 or GABARAP family member. Out of the 30 LIRs tested, 1**2**  LIR sequences of 14 GABARAP‐selective interacting proteinsPLEKHM1ULK1ULK2KTBD6KTBD7JMYALFYOPTNATG13Clathrin HC1NBR1TBC1D5STBD1p62/SQSTM1
Genes (10): ULK1 WDFY3 JMY TBC1D5 OPTN ULK2 ATG13 STBD1 PLEKHM1 NBR1
